Gene lists read by software from the paper's tables and supplementary files (Rummagene). Names were converted to human gene symbols, whatever the organism studied; row order is not kept.

Genes (20): ATG10, ATG101, ATG13, ATG3, ATG5, DNMBP, EEF1A1, EEF1D, GINS1, HSF1, HSP90AA1, HSPA14, HSPA2, HVCN1, NBR1, UBFD1, ULK1, VMP1, WIPI1, YBX1
Column: 12864_2025_12423_MOESM1_ESM.pdf-0-Gene

Paper: PMC12838483
